Paper: PMC10295684
Gene lists read by software from the paper's tables and supplementary files (Rummagene). Names were converted to human gene symbols, whatever the organism studied; row order is not kept.

Column: biomedicines-11-01599.pdf-0-C9orf72_DPRs
Genes (5): CDK5 DISC1 GPNMB IL10 PDIA3
